Paper: PMC8781965
Gene lists read by software from the paper's tables and supplementary files (Rummagene). Names were converted to human gene symbols, whatever the organism studied; row order is not kept.

Column: nutrients-14-00251.nxml--Genes
Caption: by Sangon (Shanghai, China), and the primers used in this study are shown in **Table 1**  Primer Sequences Used for RT-PCRForward (5′–3′)FABP1FATP1CD36SREBP1cFASACCαATGLLALHSLLPLMETTL3METTL14WTAPFTOALKBH5YTHDF1YTHDF2YTHDF3YTHDC1YTHDC2GAPDH
Genes (19): LPL, FAS, METTL3, YTHDF3, YTHDF2, SLC27A1, FTO, YTHDC2, FABP1, GAPDH, LIPA, PNPLA2, LIPE, YTHDF1, CD36, YTHDC1, ALKBH5, METTL14, WTAP
